Paper: PMC4572002
Source: Rummagene, which extracts columns of genes from supplementary tables. Genes are given as human symbols even where the study used another organism, and not in the table's order.

Column: ddv260.nxml--Phenotype
Caption: Many studies are now successfully applying the entire workflow shown in Figure **1**  Selection of fine-mapped GWAS loci from recent studies, concentrating on large studies using the custom genotyping chipsAFF3(three independent signals)(two independent signals)JAZF1(coding variant, functional experiment)SORT1SMAD3IKZF3PICS, enhancer mapIGFBP5–CCND1KLF4FGFR2TERTCDK6 /CDK4IL13TRAF3IP2Functional SNP in high LD with lead SNPFunctional lead SNPNFKBIZeQTLExpression analysis (psoriatic versus normal skin)
Genes (15): IL2RA, YDJC, POFUT4, NFKBIZ, CARD14, ERAP2, PTPN22, STAT2, TRERF1, TYK2, MYOZ1, PRSS53, FUT2, CTSH, IFIH1

Column: ddv260.nxml--Target_gene
Genes (13): AFF3, KLF4, IL13, SORT1, TRAF3IP2, CCND1, IKZF3, NFKBIZ, IGFBP5, SMAD3, FGFR2, JAZF1, TERT
